Paper: PMC3574159
Gene lists read by software from the paper's tables and supplementary files (Rummagene). Names were converted to human gene symbols, whatever the organism studied; row order is not kept.

Column: pone.0056262.s001.xls-Table_S1-Unnamed_1
Caption: by the KEGG pathway database, the NER pathway was the largest one (44 genes), (**Table S1**)  Characteristics of the 5 DNA repair pathways.(XLS)  Click here for additional data file
Genes (101): APEX1, APEX2, BLM, BRCA2, CCNH, CDK7, CETN2, CTCFL, DCLRE1C, DDB1, DDB2, DNTT, EME1, ERCC1, ERCC2, ERCC3, ERCC4, ERCC5, ERCC6, ERCC8, EXO1, FEN1, GTF2H1, GTF2H2, GTF2H3, GTF2H4, GTF2H5, HMGB1, LIG1, LIG3, LIG4, MBD4, MLH1, MLH3, MNAT1, MPG, MRE11, MSH2, MSH3, MSH6, MUS81, MUTYH, NBN, NEIL1, NEIL2, NEIL3, NHEJ1, NTHL1, OGG1, PARP1, PARP2, PARP3, PARP4, PCNA, PMS2, POLB, POLD1, POLD2, POLD3, POLD4, POLE, POLE2, POLE3, POLE4, POLL, POLM, PRKDC, RAD23A, RAD23B, RAD50, RAD51, RAD51B, RAD51C, RAD51D, RAD52, RAD54B, RAD54L, RBX1, RFC1, RFC2, RFC3, RFC4, RFC5, RPA1, RPA2, RPA3, RPA4, SMUG1, SSBP1, TDG, TOP3A, TOP3B, UNG, XPA, XPC, XRCC1, XRCC2, XRCC3, XRCC4, XRCC5, XRCC6
